Paper: PMC12282501
Source: Rummagene, which extracts columns of genes from supplementary tables. Genes are given as human symbols even where the study used another organism, and not in the table's order.

Column: FSB2-39-e70869-s001.docx-1-Target_gene
Genes (10): DIP2A, IGSF1, SH3BP2, CYP1A1, UBN2, USP49, COL1A1, GAPDH, LONRF3, DRP2

Column: FSB2-39-e70869-s001.docx-2-Gene_ID
Genes (9): USP49, CYP1A1, COL1A1, UBN2, DIP2A, IGSF1, LONRF3, SH3BP2, DRP2
